Paper: PMC10210493 (part 1 of 2)
Gene lists read by software from the paper's tables and supplementary files (Rummagene). Names were converted to human gene symbols, whatever the organism studied; row order is not kept.

Column: 12864_2023_9374_MOESM4_ESM.xlsx-scMEB_setdiff_gene74-ID
Caption: (hESC data). We then excluded the overlapping genes and analyzed the rest of the 7**4**  Additional file 4
Genes (72): SNAI2 MAP2 SOX9 EPB41L3 LUM MEIS1 TBX3 MXRA8 COL5A2 SHISA2 TSPAN7 BOC HHIP GREB1L ID2 COL1A2 FBN2 RGMB ANXA1 SFRP1 ITGA8 MN1 SLC1A3 TBX15 SDK2 FOXD2 RFTN2 BMP3 PRICKLE2 RIN2 BMPR1B TWIST1 FAM110B PLXNA2 APLNR SPOCK3 CITED1 SOX5 ALPK2 PCOLCE AHNAK BMPER NRP2 NCAM1 HAND1 FREM1 SEMA6D SKIDA1 LHFPL6 BAMBI HAS2 ABCA1 LRIG3 NOG EOMES IGF2 FLRT3 PRKD1 NNAT STRA6 CPED1 PTCH1 FOXC2 TAC1 TNFRSF11B CFC1 HOXB3 ISL1 ID4 CDH11 CDH6 LIX1

Column: 12864_2023_9374_MOESM2_ESM.xlsx-SEGs_hESC-ensembl_id
Caption: MarcoPolo, suggesting that there are similarities in the results of singleCellHaystack and scMEB (Fig. **2**)  Additional file 2
Genes (980): FBXO28 NELFA CYCS PNRC2 NUDCD2 MED8 EP300 PHF20 KIN NOC3L ZSWIM7 PRKRA RPS19 ANKRD17 ADIPOR2 MDN1 SYAP1 FXR1 MCM7 EIF5AL1 PRR14L ATXN3 RPL10A UBE3C NUP85 TMEM126A ABCF3 PRPF4 ZNHIT1 COPE OTUB1 COX17 SRRM1 RSBN1 DDX42 AZIN1 POLR3F RPS20 HDAC1 NCAPH CEP57 AURKB TMA7 CHERP LMAN1 TCERG1 DPH2 STYX RPL26 SRSF4 PRPF40A INIP FCF1 ZMPSTE24 HSBP1 DHX29 NSD1 NRBP1 MMS22L DNAJB12 EXOSC7 NIPA2 SRPK1 TUSC2 SF3B2 YBX1 GPS2 WDR74 DDX49 POLR2B DRG1 MCM3 LUC7L RBM6 ETF1 ELP5 HIGD2A LYAR RBM18 NOB1 ERLIN1 DAP3 CDCA4 RMDN3 WDR82 BECN1 ARIH2 SEC61G ZBTB40 VPS72 RPRD1A TMEM69 DHX33 UTP18 AATF TIMM23 ATP2C1 UROD SMC5 SF3B5 LAP3 NAE1 NSL1 SNRNP27 RAN SNRPA1 MEAF6 EIF3F CHD8 SUPT16H ATMIN CD2BP2 CALU DDX41 RBM34 SNRPD3 RRP1B EIF5A MRPL55 TRIM13 SAP30BP MRPL57 ZNF24 YME1L1 PATL1 ORC1 GORASP2 RANBP3 PRC1 UBA6 MRRF NUP155 EIF3K NOP56 NOL10 EDC3 SRSF3 STOML2 DLD COPB1 G2E3 WDR12 SEC62 TRIP11 ARF6 PSMB4 HP1BP3 MIMS1 PDCD10 SMARCB1 MCM10 DPM1 DHX38 SET NOP2 EIF2B1 LMAN2 EIF3L SLC39A9 MCRS1 UBB RNF181 ALG2 PCBP2 SZRD1 TMEM9 HNRNPA1 SLC25A36 GAPVD1 GFM1 THRAP3 SIVA1 AUNIP TOLLIP RNGTT RAD1 QRICH1 EMC7 PRKAR1A CTR9 ARCN1 USP37 USP36 TSR1 FASTKD2 POLR2J COPS3 MPHOSPH10 UTP23 CYTH2 RBM4 SNRPF ARHGAP21 SKA3 TCOF1 COX7B STAMBP PTRH2 VPS26A RPE FAM168B RBM25 RALGAPB UBE4B GRWD1 STX18 NAPA ANAPC1 FAM222B LTV1 PTCD3 FUBP1 HNRNPUL1 RAB5C GBF1 PRPF3 CNOT1 RAB1A PHF5A INTS4 CHCHD7 MAPK1IP1L CDCA2 TAF1D RPL38 MMS19 SPINT2 POLR1A CWC27 UGGT1 PHIP DNAJC10 MLF2 CHD6 SAFB2 UBE2L3 SURF6 ZC3H13 TRAPPC1 ARID1A MRPL20 RNF10 KNOP1 ORC6 POLR3H HNRNPA2B1 DHX15 OIP5 DDX55 GDI2 OGFOD1 TNRC6A CD164 TIMM44 MTO1 EIF2S2 CHMP1A RNPS1 STRBP UBE3A RPS13 RPA2 XRN2 TXNDC9 CAMLG REV3L WAC RPL41 ORC4 BLOC1S6 PCNT KIF5B AAR2 SF3B6 SENP6 LEO1 NDUFAF1 ADNP VMP1 BLTP2 RAF1 PPM1A NRAS TUBB4B NXT1 ATOX1 GTF3C2 U2SURP CNIH1 HELZ CAAP1 LUC7L3 DGUOK CGGBP1 SRRT CCDC6 MOB1A EPS15 CHD7 SAR1A EIF3M UXT TEX10 EFCAB14 YWHAB TXN2 SNRNP200 LRRFIP2 NUP133 SRSF6 RPL37 PPAT RFC2 SETD2 CFDP1 KRIT1 SPECC1 MRPL30 STRAP HNRNPC RBM28 RPL15 ALKBH5 UBXN4 TRIAP1 PFDN2 TMX1 EIF2A CDC37 PRPF38B GPBP1L1 CCT2 ASH1L POLR3K KRI1 CDK5RAP1 NMT1 ACTR2 TIMM17A SRSF2 MED29 TYW1 PSME3 MGA CPNE1 PSMD8 NUP43 MDM4 EIF2S1 SNRPB NANS SARNP UBE2K PSMB6 UBE2T PSMA6 ITCH SNW1 SRP14 TIA1 NTMT1 UPF2 RPL30 GON4L ZNF320 MCM2 SPIN1 NUF2 EIF3H NIPBL SRA1 HNRNPK SEC23B CACUL1 DHX9 ATP6V1C1 ZNF738 FKBP4 MRPS14 FYRD1 FAU YTHDF2 CNOT7 CNOT2 NECAP2 IMP4 MCM4 MRPL50 SYF2 GNL2 RPS21 ZFAND6 BMS1 NDUFB6 MTMR9 PINX1 ANGEL2 RBM14 TARDBP NDRG3 RBM23 XRCC6 FANCD2 RPL18 AP1G1 ZNF638 PRMT1 MRPS30 SMARCA5 SMAD2 DKC1 ZCCHC17 ANKRD40 NDUFA13 EMC4 SNRPB2 EEF1B2 CEP350 RNF38 PAIP2 PCMT1 UBE4A IK ATP6V1D XPO5 TPD52L2 COA5 PAK1IP1 COX19 MTCH1 NAA50 CPSF6 YIPF5 YLPM1 EIF4G2 FBXW2 MRPL53 TPM3 SMC3 TRA2B LLPH EIF4E SMU1 STAU1 RRP9 PRRC1 EIF4E2 SEC13 ISG20L2 MCMBP COX7A2L NASP CWF19L1 DNTTIP2 NDUFB11 RPRD1B PAFAH1B1 RPS5 ELF2 CCNL2 PSMD10 BRD7 ZNF43 TNPO1 SNRPG LIN7C WDR73 MTF2 CUL1 MED13 CS TMEM208 DDX52 EIF3I API5 MIS18BP1 TP53RK DYNC1I2 NCAPH2 DSCC1 CCNF MLX SLC4A1AP PAF1 UBAP1 DDX47 SUMO2 VMA12 USP8 EBAG9 AP1M2 UBL7 SYPL1 CWC22 EZH2 ALG13 PRPF6 MRPL16 PLA2G12A GTSE1 SWAP70 RPL18A RBPJ HIPK1 DNAJA2 COPS2 DDX6 TMPO UTP6 BUB1 CDC5L SRSF1 TRAPPC8 WBP11 ZNF286A HNRNPH1 ZMAT2 CELF1 ARL16 MRTO4 NAMPT RBBP4 PWP2 UTP20 DDX18 MPHOSPH8 TSNAX CSNK1A1 LTN1 TUG1 PRCC MAPRE1 METTL13 HAUS8 THOC3 CYB5B NAT10 MAK16 KLHDC3 SNRPE NOP10 PCID2 KPNA1 POLR1D PCF11 ENSA SHCBP1 MELK TDP2 UXS1 ARF1 PIP4K2C EML4 CLASP1 RPS27 UBQLN1 OXSR1 RBMX SSR1 ZNF207 ARGLU1 RHOA VAPA UBA52 CHD1 PSMG1 CBX3 PDE12 RIOK3 MRPL22 SF3B1 MAT2B PSMC4 NARF STARD7 COX5B CEBPZ CMTM6 AURKA ZNF850 APEX1 ZBTB43 HNRNPU TMEM242 NCAPD2 POLR2E TPX2 SAP18 THOC2 CHCHD2 SEC24C TFAM IMMT VAMP3 SNRNP40 PFN1 GIGYF2 PPP2CB SUV39H2 HCCS ACAP2 CLPB SRSF11 DDX54 NFRKB ARID2 UBIAD1 SNX1 POLR2L ZCRB1 GRPEL1 GNPNAT1 TOPBP1 MED27 FUBP3 RNASEH2C RPS6 VTA1 ADRM1 ESRP1 CSDE1 CCDC93 TMEM87A TMBIM6 ARMC8 AP3S1 GINS4 SP3 NFYC SKIC8 EBNA1BP2 EXOC5 NCAPG RPA3 NCBP1 IST1 LSM10 ZC3H15 SEH1L CDCA5 SRP54 NUP62 MRPL44 COPS5 NCAPD3 COX6A1 RPAP3 RPL6 UBE2D3 HNRNPF SDAD1 LSG1 METAP2 RNMT ASCC2 ELP3 ARFGEF2 ZDHHC5 POLR2F SUPT6H AP5M1 PCBP1 U2AF1 MED1 RFC4 FAF2 USP10 EIF3J RAB10 EIF3G ADIPOR1 RBM22 SCAF4 JMJD6 BCCIP COIL MMADHC RNASEH1 ELAC2 RNF216 CPSF7 MATR3 COA6 PLRG1 COPB2 CDC27 PNO1 CCAR2 WSB1 NARS2 ZC3H14 SART3 NUDT21 RAD21 RPL10 NUP93 GPN1 TRMT6 RSL24D1 ZFR NOP58 VTI1A MKLN1 SEC61B NSMCE2 ZRANB2 USP24 POLE MRPS7 CCDC43 ADAM10 NDFIP2 EXOSC10 BIRC6 BRD2 NKTR ILF2 RPL36 METTL16 TTLL4 GCC2 CKS1B CNOT10 ZMYM2 RBM5 AHSA1 ATAD5 RAB7A ATP6V1E1 MTOR RCL1 ZDHHC3 PSMC5 POLR3A TSG101 BCLAF1 COPS6 ACP1 RBX1 STX3 FTSJ3 PDPK1 NOP16 VKORC1L1 TOE1 KIF11 RAB35 SF3B4 GPATCH8 RNF111 MEA1 ISCU NDUFA2 BANF1 SSR4 TMEM50A TTC1 ITGB3BP XPO1 RPL35 NOLC1 RBM3 SPCS2 SF1 NUDC POP1 MRPL49 DIAPH1 MAD2L1 PDCD11 NOL8 SMC2 NUCLEOLIN EIF4B NOC2L SF3A3 EEF1A1 PPP1CA MRPL2 MIER1 RREB1 HMGB2 COX6C COA1 PHF3 CRK DNAJC7 ASNSD1 TM9SF2 FAM204A DEK HDHD3 CSNK2A1 UBAP2L HAUS6 ADPGK MRPS25 NSFL1C ZCCHC9 BIRC5 SEC61A1 SUDS3 PDS5B PLEKHB2 ABHD2 URB1 ARFGAP2 MAP3K7 STIP1 NME6 SUPV3L1 SCO1 GUF1 EIF2S3 OPA1 DDX56 COX7A2 ARPP19 ITGAE SLC3A2 SEC22B SLC35E1 CCNB2 SUGT1 CIAPIN1 GID8 DENR RANBP2 CDC42 HNRNPM GMNN PRP4K PPP2R2A HNRNPDL RRP15 MRPL19 PARPBP UBR2 NPM1 ANKFY1 EAPP CSTF3 ARHGEF7 GOLGA5 NSA2 NIFK SAFB PET100 OFD1 ABT1 RPUSD4 ZC3HC1 ILF3 IGBP1 LRRC59 TMEM59 SNRNP25 FKBP2 CENPN WBP4 POLDIP3 RPL28 CREB1 DIAPH3 PSMD2 UBR1 EP400 NCBP2 PDAP1 EIF5B NGLY1 EIF6 POM121C PPHLN1 CBL NDUFAF7 RPS7 COX10 SON PTMA RPL8 MRPS21 RDX FAM135A POMP RBM17 POP7 RSL1D1 DUSP11 NACA DNAJC8 RPS24 WDR43 FANCI ZCCHC8 SAR1B RAD51AP1 HSPA8 PRPF8 RPS15 LAMTOR5 GTF2F1 AQR SBDS TRIML2 WDR3 GATC RIOK1 ISCA1 TSN SUMO1 CCNL1 ESYT2 EMG1 SCAF11 CKAP5 TRNAU1AP ERGIC2 WDR75 PPP6C SS18 ZNF468 SRFBP1 EEF2 TWF1 EWSR1 ZNF518A GLG1 BCAP31 RPLP0 HSPA14 ERP44 NUP214 DDX27 DNAJC9 RIF1 GNL3 LOC127814297 SRP72 EIF1AX SECISBP2 RPP30 RPS16 POLR2D RPS10 PPP6R3 DDX21 ZBED11 RNF2 CBX1 LBR NSRP1 SRSF7 CPSF2 POU2F1 ICE2 TIMMDC1 EIF3A CTNNA1 NDUFAF5 SH3GLB1 RPS3A FIS1 RANBP1 FIBP RNF8 ACOT13 ILKAP MED28 NSUN4 ERLEC1 PTPN1 CLINT1 TPT1 COX16 PSMD4 MBD1 PKN2 PCM1 SMG1

Column: 12864_2023_9374_MOESM2_ESM.xlsx-SEGs_hESC-symbol
Caption: MarcoPolo, suggesting that there are similarities in the results of singleCellHaystack and scMEB (Fig. **2**)  Additional file 2
Genes (999): POLE SRP72 MAT2B FUBP3 GDI2 COPS3 HDHD3 NSA2 G2E3 ALKBH5 GPS2 RPS24 IMP4 ATAD5 SEC61B PPP2CB GTF2F1 DEK TRIP11 POLR3A ATOX1 SNRPF PLA2G12A LUC7L3 ITGB3BP DHX38 ZBTB43 FANCD2 SCO1 ASH1L PDS5B RAB35 COX6A1 TMEM242 NOP2 GON4L SCAF4 ZNF638 RDX SEC23B CBL VAPA MLX TMEM59 TSG101 GNL2 BCLAF1 NOP56 PPM1A PSMC4 MRPL49 PAFAH1B1 XPO5 RREB1 CDC27 TIMM17A CD2BP2 KIN PAF1 BIRC5 SEC61G ITCH EIF3M CRK LMAN1 UBE3C MAPRE1 FKBP2 EIF4B NUP133 NCAPD2 GCC2 NSUN4 TWF1 UBE4A DDX49 CGGBP1 RBM25 TRIM27 PRPF8 ZNF518A ADIPOR1 TMPO PPAT HIGD2A TIMM44 RPS18 SEC61A1 KNOP1 RPL10 TCERG1 MPHOSPH8 GMNN ARIH2 POLR2L STRAP CALU ICE2 RFC2 TOPBP1 RSL24D1 VMP1 SRP14 MRPL2 MTO1 KRI1 DDX21 POLR3K RSBN1 DNAJC10 LTV1 COA5 NACA GOLGA5 NME6 POU2F1 ARF1 MCM4 RBM28 NCBP1 TRIM13 CCNL2 CIAPIN1 RBPJ TRIML2 THOC3 MTF2 SBDS RIOK3 CDC5L PNO1 MRPS25 RPA2 ABHD2 DHX15 RPA3 TRAPPC8 OGFOD1 DNAJB12 MCM7 CHD1 SYF2 PTPN1 NCAPH2 TXNDC9 SPINT2 UBE2L3 PCMT1 COX7A2 RNF38 EBNA1BP2 UBAP1 GPBP1L1 DDX27 EIF5AL1 EBAG9 ZNF320 JMJD6 RNF8 OTUB1 YME1L1 RPRD1B MED28 NAA50 NDUFAF7 ADNP EIF3L NECAP2 IST1 CYB5B TMEM50A MED8 ARCN1 CREB1 COPB2 HP1BP3 RPL26 PSMD4 RBM17 CS SLC3A2 COPS6 CCDC93 UBE2D3 USP36 MRPL20 PIP4K2C RAD21 RBM27 MCRS1 ERLEC1 SUGT1 POM121C PTCD3 TPD52L2 SKA1 ZC3H14 CDC42 CHCHD2 LAP3 COA6 TMEM126A LBR METTL13 COA1 TSN RPL28 RNF10 TP53RK TPM3 KPNA1 CPNE1 NOL10 API5 HDAC1 SENP6 CNOT1 GNL1 UROD YIPF5 UXT DUSP11 ZMYM2 ACP1 MELK EIF3H AP5M1 ZBED11 LSM10 RPL10A LIN7C NMT1 SNRNP200 SNRPD3 RIOK1 MRRF VAMP3 POLR3F TMA7 EMC4 HNRNPA1 EIF3K SET ALG13 THOC2 FAM168B LMAN2 DLD COX10 PHF5A STAMBP ANAPC1 NIPBL CCNL1 RPAP3 FIS1 PSMG1 RPL41 NUP85 NOLC1 BRD7 PDCD10 CNOT2 ORC6 EIF2A RPL35 PPP6R3 EWSR1 UBIAD1 PHIP RPL30 CCNB2 EIF4E2 USP24 PRCC PRPF3 DNAJC7 ADRM1 RBM34 ELAC2 UPF2 RAF1 PINX1 SLC39A9 MTOR SARNP SF3B2 CEP350 RPL37 CWC22 ARMC8 PCID2 GID8 SF3B4 UBB PSMB4 CBX3 UGGT1 SETD2 ISG20L2 CWC27 POLR2D CNOT7 NPM1 TRNAU1AP NOP16 MKLN1 ACOT13 ZC3HC1 ELP5 SMAD2 PDPK1 OIP5 GIGYF2 TNPO1 SMU1 CBX1 CDC37 ACAP2 ESRP1 FBXO28 NDUFAF1 DENR SRP54 MRPL57 EXOSC10 MCM3 MRPL16 SAFB POLDIP3 DDX41 SDAD1 PARN NCAPH YWHAB ZBTB40 SUMO1 MBD1 DDX42 MMS22L IMMT NDUFA13 UTP20 SWAP70 WBP4 RAD51AP1 POLR1D RBM23 PPP1CA CYCS RBM5 NCAPG HNRNPU SZRD1 CHMP1A DHX9 SF3B6 AQR NIFK ZRANB2 ADPGK METAP2 TDP2 YTHDF2 COX19 CNIH1 NSMCE2 SNRPE MDN1 POP7 RPRD1A CCAR2 PFDN2 ANKRD17 SUMO2 SUPV3L1 TMEM9 SUPT6H SECISBP2 RBM14 ATP2C1 COX6C TUSC2 CLINT1 AURKB TIA1 RPS5 ERP44 ATXN3 MAP3K7 VPS72 SMG1 PLRG1 CKS1B NCBP2 MATR3 TXN2 NSRP1 ARHGEF7 COX17 SNRNP25 MRPL50 MOB1A MMS19 PHF20 GFM1 CCT2 ISCU DPM1 PSMC5 RBX1 UTP23 BLOC1S6 RBM3 CKAP5 RBBP4 RALGAPB COPE ARPP19 CSDE1 ZNF850 PPP2R2A TMEM69 RPS10 PTMA NOP58 RBM22 COIL DNAJC8 EFCAB14 BECN1 RNF2 MEAF6 PSMA6 UTP18 EIF2S2 NFYC RPS6 WDR3 DDX52 EIF3I EIF2S1 ZMPSTE24 VKORC1L1 NDUFA2 SNRNP27 ZCCHC8 TTLL4 SMC5 RPS7 MED27 MRPS21 MIER1 RANBP1 COX16 ARHGAP21 CTNNA1 ERGIC2 HNRNPUL1 HELZ XRCC6 ARGLU1 RAN CENPN OXSR1 SF3A3 TARDBP GTF3C2 RAB5C EEF1A1 HSPA14 MCM10 UBL7 ETF1 TUBB4B SF3B1 FKBP4 NOP10 PRC1 CDCA2 ELF2 SAFB2 RPUSD4 URB1 UBE4B HNRNPH1 PET100 SEC24C NARS2 PCF11 BCCIP WDR82 NUP214 AHSA1 POP1 PSMD10 GTSE1 TAF1D REV3L AP1M2 BRD2 ZC3H15 RNF111 NELFA EDC3 LLPH QRICH1 PCM1 RRP15 RNF181 DIAPH1 DNAJC9 NANS SSR1 GRPEL1 RHOA SMC2 SNX1 LEO1 ALG2 PRPF4 RPS27 SPCS2 AAR2 BANF1 ZFR MRTO4 POLR3H PTRH2 DIAPH3 UBR1 CDCA4 ZNHIT1 HMGB2 FAM204A CNOT10 ASNSD1 SNRPA1 PPHLN1 PPP6C NCAPD3 TMX1 WDR12 DKC1 MLF2 PSMB6 TEX10 APEX1 DHX29 RPL18 NUDCD2 NDUFAF5 NUCLEOLIN ZNF43 SMC3 RPE BCAP31 ABCF3 CDK5RAP1 GRWD1 PWP2 FASTKD2 HNRNPA2B1 YWHAE ACTR2 COPS2 STX18 EIF3F ATP6V1C1 LRRC59 PLEKHB2 DDX55 BDP1 ATAD1 PSMD8 TMEM208 CUL1 DDX54 CACUL1 SP3 ZNF24 VMA12 PRRC1 NUP93 MRPL19 HAUS8 RANBP2 AURKA U2AF1 ITGAE PCBP2 CCDC6 METTL16 SNRPB2 VTA1 MTCH1 ZMAT2 COX5B WDR46 ORC1 RPL38 NAE1 NOB1 SURF6 TOE1 CSNK2A1 SART3 NUP43 SAR1A SH3GLB1 RAD1 ZNF738 CWF19L1 HNRNPK TMEM87A MGA STX3 USP10 CMTM6 FAF2 CAMLG PFN1 SMARCA5 TRMT6 NSFL1C COX7A2L THRAP3 PRPF38B RPL18A GLG1 BUB1 SRSF3 PSMB3 RPL6 SF1 RNMT KIF11 RIF1 TTC1 ADIPOR2 RPS21 UBA52 MRPS18B SS18 RCL1 DPH2 INTS4 NOL8 SRSF7 GINS4 SSR4 TMBIM6 RPP30 MRPL22 UBA6 DHX33 KRIT1 STRBP DDX6 COPB1 ARID1A TPX2 GNPNAT1 POMP SUV39H2 COPS5 SUDS3 STYX CHD6 FYRD1 NSL1 LYAR NDUFB11 U2SURP FAM222B ZNF207 AZIN1 MRPL53 HCCS KIF5B PATL1 MRPL44 NUDC TSR1 NDUFB6 USP8 CD164 PCNT SUPT16H GBF1 WDR73 INIP NDFIP2 HNRNPF EXOC5 UTP6 NAT10 GORASP2 EP300 DSCC1 NASP PNRC2 SNRPB EMG1 FIBP MRPS7 PRR14L MTMR9 EPS15 SEC22B LAMTOR5 SRSF11 SLC25A36 VPS26A TPT1 EIF3G PRPF40A TNRC6A WDR74 SEH1L SRFBP1 LRRFIP2 DNTTIP2 AP1G1 RPLP0 PDAP1 GATC DDX18 NUP155 NTMT1 TOLLIP COX7B MCMBP RANBP3 SEC62 SKA3 POLR1A ELP3 CHD8 RPS25 WDR75 ARFGAP2 TIMMDC1 EP400 ABT1 FCF1 FANCI CCNF ZCCHC17 OFD1 ARL16 SYPL1 EIF6 SRPK1 ENSA ZNF286A EAPP SNW1 FXR1 SPECC1 EIF5A RPS19 CELF1 EIF1AX STAU1 SRSF4 NUF2 ZNF468 SPIN1 DDX47 ANGEL2 NOC3L PDCD11 RPL36 UBE3A YTHDC1 RBM4 FAM135A MRPL30 EIF3J IK PRP4K GPN1 ESYT2 GPATCH8 ERLIN1 RBMX ILF2 UBR2 XPO1 RSL1D1 MRPS14 TCOF1 STIP1 TRA2B ISCA1 RNGTT PAK1IP1 FBXW2 TFAM MAPK1IP1L SCAF11 SEC13 EZH2 RAB10 POLR2F ILKAP TIMM23 ILF3 CDCA5 UBAP2L PRKAR1A EIF2S3 PKN2 MIS18BP1 AUNIP GNL3 MIMS1 CYTH2 CHD7 POLR2J NDUFA6 MAK16 SRA1 EIF4G2 CLPB CPSF7 POLR2E NIPA2 RNASEH1 NRAS HSBP1 EIF2B1 FAU IGBP1 VTI1A FBL SRRT EEF2 ASCC2 CSNK2B SRSF6 NXT1 ATMIN RAB7A ZCRB1 TUG1 CHCHD7 EIF3A UBQLN1 ZC3H13 CPSF2 SAP18 BIRC6 CFDP1 SHCBP1 SAP30BP AATF PHF3 DNAJA2 STOML2 ARFGEF2 CPSF6 RNPS1 HAUS6 RAB1A RNF216 GUF1 NARF MCM2 PARPBP PRPF6 FUBP1 PRMT1 RRP1B HNRNPM ARID2 UBE2T RBM18 UBXN4 SAR1B HNRNPDL SNRNP40 CAAP1 PSMD2 MEA1 DAP3 EIF5B BMS1 RPS20 OPA1 FTSJ3 ARF6 SON SLC35E1 PCBP1 NSD1 RPS16 EMC7 TSNAX ZSWIM7 WBP11 SF3B5 SMARCB1 ANKFY1 SRSF2 EEF1B2 NAPA EXOSC7 SLC4A1AP XRN2 GAPVD1 RMDN3 NAMPT CLASP1 MMADHC RPL15 EIF4E CHERP MRPS30 ANKRD40 RFC4 ZCCHC9 WSB1 UXS1 MRPL55 DHX16 HSPA8 PDE12 NUP62 NDRG3 CEBPZ MED29 SYAP1 SRSF1 UBE2K RPS3A DGUOK SNRPG MED1 RPL8 NRBP1 NFRKB TM9SF2 TRIAP1 HNRNPC RPL7A STARD7 ADAM10 LUC7L POLR2B PRKRA LTN1 TRAPPC1 ZDHHC5 YLPM1 SIVA1 PSME3 MPHOSPH10 DDX56 NGLY1 ZFAND6 DYNC1I2 CCDC43 SKIC8 ORC4 HIPK1 ATP6V1D MDM4 NOC2L CTR9 DRG1 WDR43 SRRM1 PAIP2 BLTP2 YBX1 AP3S1 TYW1 RPS13 RPS15 RRP9 MAD2L1 RBM6 NUDT21 ATP6V1E1 WAC EML4 LSG1 CSNK1A1 RNASEH2C KLHDC3 ZDHHC3 MED13 PRPF31 USP37 CEP57 CSTF3 NKTR

Column: 12864_2023_9374_MOESM2_ESM.xlsx-Haystack_DEGs_pvalue-ensembl_id
Caption: MarcoPolo, suggesting that there are similarities in the results of singleCellHaystack and scMEB (Fig. **2**)  Additional file 2
Genes (451): AXIN1 GJA1 DMKN COL2A1 RSPO3 CXCR4 GAL PTCH1 DDT NLGN4X PRKX NUDCD1 H1-5 CCL26 TUBA1C NKD1 USP44 SLC39A1 UGP2 ASS1 GABRP NIPA2 FRAS1 MARCKS TPD52L2 TSR1 ODC1 TMSB4X ORC1 CLU NKAIN1 RASL11B ALDOA RBP1 BNIP3 MYL6 CDH2 RBPMS2 AMD1 NCAPH TCEAL2 CDC6 SLIRP CLDN6 TRA2A WNT5B LARGE2 OCIAD2 SNRPD1 MYBL2 ATP1A2 CLDN10 SLC7A5 PTMA SLC1A5 EPHA4 GLIPR2 CD44 SPINT1 FOXC2 SEC11C IGF2 H2AC17 GCA RAB38 ADD2 SLC29A1 MT1E NPNT MT1H G0S2 HHLA1 ASNS GPATCH4 SKIL KIF1A MT1G SNAI2 SLC7A11 CCDC86 DPYSL3 FOXH1 CDH3 SLC39A8 FKBP4 MT1X TUBA4A HOXA1 IGDCC4 AK4 ID2 STRA6 EGR1 EDIL3 CD9 FGF13 FOXC1 POSTN MRTO4 DLL1 ACTC1 FGF17 CDH1 THAP4 CHAC1 NOLC1 FASTKD4 FOXD2 DNAJB11 PRKAR1B GDF3 PPP1CB ALDH3A2 SLC2A1 EOGT SLC7A3 CA2 CLDN7 CMKLR1 BMP3 NTS PELO TNFRSF12A EPCAM CDA PODXL SP5 HMGB3 APIP SFRP2 NQO2 FARSA HSP90AB1 NECAB1 GPR176 HSPD1 NEFM ADPRS LDHA SLC2A3 SERPINB9 ABRACL GAPDH ARG2 ZFP42 FEZ1 RPL37A NME2 SNAI1 RGMB RAB25 CYB5A FHIP1A STON2 GREB1L GSTO1 CNTNAP2 COL1A2 IFI30 THY1 GATA3 MRPS12 WTAP VIM GRPR FST NANOG CAVIN1 ANP32E TUBA1B EZR LRP8 PITX2 KLHL4 MRPS34 RIPPLY1 MAP7 SLC7A8 ACTB FOXD1 TAGLN SPINT2 MSGN1 HMMR CAPG NUDC URB2 COL3A1 MRS2 IFITM1 AXL NR2F1 WNT8A CDCA5 FLRT3 GNPDA1 ITGA6 RPL37 POLR3G CHAC2 GINS1 TRMT6 DDX21 PLAAT3 TUBB2B SNRPE GATA6 TMSB10 ABCA1 GALNT14 SLC25A4 AEN MAP3K21 CYP2S1 FAM110B CCND1 AKAP1 BCL11A FABP3 KDR SERINC5 UPP1 DIAPH2 TPST2 DCPH1 GAP43 ELOF1 RPF2 NTMT1 AHNAK SERPINE2 CD48 EEF1A1 NOG DACT1 RARRES2 RPS27A CDR2L WARS1 PPIA STC1 SNRPF OAZ1 NIP7 NUAK1 PCSK1 PAICS FOXM1 POP7 DSP IGFBP5 POU5F1 CRABP2 GCNT4 TK1 PRTG CXADR SALL2 SPOCK3 APLNR GOT1 RIN2 C1GALT1 HNRNPH1 MGAT4C TWIST1 TENM4 ENC1 MAK16 MYC SOX11 TUBB3 CYB5R2 NODAL HSPB8 TPI1 SET CYP1B1 ZIC2 TSTD1 OTX2 PGAM1 FOXF2 EVX1 SLC6A6 SCGB3A2 CFAP95 GABRB3 ANXA3 MIXL1 CDX1 PHGDH ZNF770 DUSP6 PTBP2 WNT5A LRRK1 CDCA7L MRM2 CFAP298 RAB17 CAPZA1 SHMT2 H1-4 DPPA4 MN1 CHCHD4 LRIG3 MCM5 CORO2A ESRP1 MED27 NMRK2 MSX2 L1TD1 PA2G4 MYO1E EXOSC5 SLC6A15 OLFML3 DNMT3B PSMB10 PTGES3 NOP16 PRDX1 KRT18 EDNRB MAL2 F2RL1 GATA2 DKK1 MSX1 PCLAF ALDH1A2 GABRB2 EOMES PLSCR5 ANOS1 C13orf42 MYL12A TCN2 EIF4A1 TALDO1 TBXT ABHD12B PNP UCHL1 PRICKLE2 MT2A DTWD2 PAK1IP1 GLIPR1L1 DHRS3 SPRY4 RPL39L H2AZ1 ISL1 PTPRS TAC1 PMM2 NUCLEOLIN GAD1 SRM GFPT2 HSPE1 ENO1 PCDH10 ENPP2 KLKB1 ACOT7 PEDS1 SEPHS1 USP28 GRID2 SSBP1 ALPL FZD10 TAGLN2 F11R HSPA8 AP1M2 ECE2 EPHX1 FAM169A TERF1 AKIRIN1 CTSC SNRPG LEF1 SCG3 H2BC8 CBR1 VRTN CDX2 PDLIM1 ABCG2 ETV1 PTPRZ1 HAND1 PDK1 GRM4 CER1 CDH11 ZNF165 CYCS SNRPN PMAIP1 NKX1-2 IDH1 CRABP1 CNMD CRIPTO HES6 GOLIM4 RPL35A LYAR SCD ANXA2 CTBP1 SYT6 ETV4 FBN2 ARF6 NKX3-2 TUBB2A CALB1 SKA3 EBNA1BP2 AXIN2 RPS29 HAS2 ABLIM1 SEC23B FOXF1 UCKL1 RCC2 CXCL12 SPP1 NFE2L3 KLF7 FHOD3 DKK4 LDB2 B3GNT7 CKB ALDOC PSAT1 IDO1 EDNRA FABP5 VAMP8

Column: 12864_2023_9374_MOESM2_ESM.xlsx-Haystack_DEGs_pvalue-symbol
Caption: MarcoPolo, suggesting that there are similarities in the results of singleCellHaystack and scMEB (Fig. **2**)  Additional file 2
Genes (456): ORC1 FOXH1 MAP7 KIF1A CAPZA1 GABRB2 RARRES2 FAM169A CLDN6 H2AC17 ABCA1 SNAI1 HAND1 NECAB1 MYL12A PRKX PTGES3 PTPRS DNMT3B RAB38 RSPO3 GOLIM4 PDK1 SNRPE GRM4 THAP4 TENM4 SNRPF SLC1A5 SNAI2 AKAP1 LARGE2 GDF3 TUBB3 TCN2 TPD52L2 SEC23B SFRP2 MYL6 NKX1-2 GLIPR2 UCKL1 AXIN1 NEFM CTSC FOXF1 NR2F1 GATA6 FST G0S2 CRIPTO H1-4 CFAP95 TNFRSF12A NIP7 POP7 ELOF1 ABCG2 ENO1 ZIC2 EOMES AP1M2 DMKN NKX3-2 SLC7A11 RASL11B FOXC1 OCIAD2 EDNRB KRT18 CNMD FGF17 APIP CYB5A PTPRZ1 PHGDH FHIP1A MRPS12 MSX1 PSAT1 ZFP42 ANXA2 KLF7 SYT6 FHOD3 SLC6A15 USP28 EEF1A1 VIM SKA3 FOXD1 RBP1 HOXA1 CRABP2 SKIL CYP1B1 HSPE1 SLC25A4 ETV1 AMD1 OAZ1 ADPRS LRRK1 CORO2A PODXL MSGN1 CXCL12 EOGT DPPA4 GLIPR1L1 HMMR SCGB3A2 MT-CO1 EBNA1BP2 HLA-C THY1 LEF1 TSTD1 GATA3 GAPDH RAB25 SNRPD1 SSBP1 IGF2 MARCKS RIN2 EPHX1 MT1E ALPL SPINT2 MYBL2 ECE2 FLRT3 PA2G4 PPP1CB LDHA SOX11 HSPB8 HSP90AB1 ABLIM1 GABRB3 NCAPH MCM5 CDH1 SNRPN TAGLN BCL11A OTX2 C1GALT1 NUCLEOLIN CDH2 CLDN7 POU5F1 MGAT4C ACOT7 WNT8A NKAIN1 GATA2 DSP GNPDA1 UCHL1 LRIG3 HSPA8 SCG3 TAC1 GAP43 EDNRA SLC7A8 LYAR B3GNT7 RAB17 MT1H CDC6 RPL37A EPCAM MRS2 RPS27A MED27 FBN2 TCEAL2 PCLAF STC1 WTAP NMRK2 ZNF770 ESRP1 CHCHD4 FAM110B FOXD2 ALDH3A2 CLDN10 AXL DDX21 RGMB DACT1 ANP32E H2AZ1 NLGN4X SRM NTMT1 TRA2A ACTB FABP3 GRPR SLC29A1 OLFML3 DLL1 L1TD1 TPST2 MT1X KLHL4 CDCA5 SEPHS1 PCDH10 AHNAK H1-5 SLC39A1 EXOSC5 GSTO1 ITGA6 CDH11 TERF1 FRAS1 MYO1E SLC7A5 TUBA1B PRKAR1B GPATCH4 NIPA2 NOLC1 CCND1 RPL37 LDB2 GABRP SET SP5 C13orf42 SLC2A1 ASNS F11R CDX2 PDLIM1 CLU VAMP8 ALDOC DCPH1 COL2A1 EDIL3 IGFBP5 SERPINE2 AXIN2 PCSK1 CMKLR1 ARF6 CXCR4 PTMA BMP3 HNRNPH1 FARSA NODAL SPRY4 EVX1 ZNF165 RPF2 GPR176 CCDC86 RCC2 TUBA4A TMSB10 HSPD1 CHAC1 ENPP2 AK6 MAK16 ENC1 TAGLN2 SPOCK3 HHLA1 FABP5 EZR ODC1 AK4 DUSP6 TSR1 RIPPLY1 EPHA4 PNP FOXC2 PTBP2 CDR2L MN1 H2BC8 MIXL1 PSMB10 WARS1 VRTN GRID2 BNIP3 CDH3 TUBB2B CYB5R2 FASTKD4 SNRPG AKIRIN1 EIF4A1 TUBB2A CBR1 MAL2 NUDCD1 CAVIN1 NQO2 EGR1 DDTL ADD2 SLC6A6 PELO KDR AEN TK1 RBPMS2 PAK1IP1 PPIA CKB DIAPH2 RPS29 SALL2 CD44 SERPINB9 ABHD12B PRDX1 COL3A1 MSX2 POSTN COL1A2 NME2 SPINT1 WNT5A FGF13 URB2 GCA GOT1 CAPG GREB1L MT-ATP8 SHMT2 NKD1 ANXA3 F2RL1 CDCA7L RPL39L SLC2A3 GAL NANOG PLAAT3 GFPT2 SEC11C CTBP1 MRPS34 FOXM1 IDH1 MT-CYB FZD10 WNT5B CNTNAP2 ANOS1 PEDS1 GINS1 NOG DHRS3 PGAM1 MYC CCL26 ID2 NTS CXADR NFE2L3 KLKB1 USP44 GAD1 CRABP1 CALB1 TMSB4X PAICS TALDO1 CDX1 PTCH1 GCNT4 CFAP298 STON2 CD48 HMGB3 HES6 MRM2 DPYSL3 CDA GJA1 SPP1 IFI30 TPI1 PRICKLE2 PITX2 SERINC5 ALDOA ISL1 CYCS ABRACL SLC7A3 PMAIP1 DKK1 CA2 CER1 TUBA1C MT2A UPP1 SLC39A8 IFITM1 ARG2 UGP2 NOP16 STRA6 FKBP4 MT1G IDO1 APLNR TRMT6 ACTC1 HAS2 DNAJB11 TBXT DTWD2 RPL35A NUAK1 SLIRP SCD CYP2S1 MT-CO3 ATP1A2 ALDH1A2 MT-CO2 MRTO4 PRTG NUDC FOXF2 LRP8 MAP3K21 PLSCR5 POLR3G NPNT IGDCC4 DKK4 ASS1 TWIST1 ETV4 CD9 CHAC2 GALNT14

Column: 12864_2023_9374_MOESM2_ESM.xlsx-Haystack_adv_DEGs_pvalue-ensembl_id
Caption: MarcoPolo, suggesting that there are similarities in the results of singleCellHaystack and scMEB (Fig. **2**)  Additional file 2
Genes (442): GALNT3 KRT18 HEYL CLDN7 ZNF703 H1-5 TTC39B RIN2 HSPB8 NLGN4X PNP ESRP1 AK4 GATM GNA14 GREB1L PA2G4 GAD1 CITED1 PITX2 KRTCAP3 HAND1 STRA6 URB2 EBNA1BP2 PDK1 ABLIM1 TCEAL2 NKD1 ADM SNRPN SLC2A3 TAGLN2 UGP2 AHNAK TSHZ1 CPNE4 POU5F1 CRIPTO BCL11A PGA4 SLIRP SPINT1 TBX18 TUBA1C IGFBP5 PPP1R14C ANP32E PCDH10 NECAB1 PDLIM1 SKA3 NANOG TTC9 H2AC17 PAICS TSTD1 UCHL1 IKZF1 CLDN10 PRRX1 MT1H GCNT4 FARSA SLC29A1 NMRK2 NME2 PCP4 GATA5 SNRPD1 ARG2 OLFM3 CKB SCGB3A2 HCK IDO1 GALNT14 CDX1 DNAJB11 IFI30 ADCY5 CDH2 CPA1 ID2 CCND1 CER1 TRPV2 TK1 FOXH1 KLKB1 PTPRS ALPL IDH1 UPP1 PAX9 ALDOC WNT8A SLC39A8 EPHX1 FOXD1 FOXF2 TWIST1 HNRNPH1 PGA5 KIF1A EPCAM AEN PMM2 ANOS1 TPST2 FOXM1 SEMA3B NTS FOXC1 DDIT4L DKK4 NR2F2 CDH11 OLFML3 CHAC1 CNMD GUCA1A GLIPR2 FOXA2 MT1G PEDS1 CFAP95 LEF1 FST LGR5 PTCH1 THY1 DACH1 GATA3 KCNK17 ZFP42 TUBA1B FABP5 ALDH1A2 PGA3 CRYBB1 LARGE2 CCL26 C13orf42 HPGD AKAP1 TUBB2B CORO2A DDX21 HOXA1 VAMP8 ZFHX2 PDYN PCSK1 MT1X RIPPLY1 CTSC OCIAD2 ISL1 PRSS12 MYBL2 HHLA1 GABRB3 ABCA1 TAC1 IGDCC4 AP1M2 PAX3 OAZ1 NOTUM SPP1 MYRFL PTMA MAP3K21 TNFAIP6 HGF TBXT DPT F11R SKIL SP6 TAGLN ZNF503 EIF4A1 SLIT1 FZD10 SFRP2 CDCA5 TGFB2 SOX2 TUBB2A EVX1 POLR3G IFITM1 KRT2 SLC25A4 NR2F1 CRABP2 RPS27A LYAR TFAP2A SHISA6 TRPC4 CAPZA1 EOMES FOXL1 SLC2A1 HSPA8 MFAP3L CFC1 EGR2 SPATA2 EBF3 SDR16C5 CRYM EDAR DLL3 NEFM HSP90AB1 CYCS AXL DUSP6 MSX2 CALCR SPRY4 GAL H2BC5 SYN3 MARCKS GJA1 HAS2 HOXB2 ALDH3A2 PRTG MT2A GAP43 CYP2S1 SYT6 TMEM88 VIM TNFRSF12A KLF7 DACT1 RAB38 FOXF1 CDH1 SMAD7 PHF24 KIT FSTL5 SERPINB9 DLL1 TUBA4A PAQR4 CAPG CNFN CLU FZD1 GABRP TGFA MEF2C RAB25 BAALC COL1A2 DDT GATA2 H1-4 L1TD1 APOBEC3B PPIA MT1E RARRES2 EDIL3 STC1 PRICKLE2 SPINT2 MSGN1 HES6 PAX2 RBP1 GSTT2B FKBP4 MRS2 NKX3-2 SNAI1 NKAIN4 SMPDL3B STC2 PTBP2 SLC1A5 EDNRA FOXD2 NOG TUBB3 EOGT PARM1 FAM169A TMSB10 NODAL ETV4 PSAT1 DNMT3B FAT2 ACTB PSTPIP1 ACTC1 SLC8A3 HSPD1 PAK1IP1 EYA4 CALB1 SLC7A3 CYP1B1 PODXL ADD2 SP5 MAL2 HIVEP3 RSPO3 CMKLR1 LDB2 CD52 GDF3 KRT71 SLC7A11 CLDN6 COL3A1 EDNRB ANXA2 ASS1 THBD ADAMTSL1 B3GNT7 KDR PLAU SERINC5 HOXB4 GPR176 CNTN1 GRPR HOXB1 FGFR3 SCG3 PPP1R17 POSTN ENPP2 EXOSC5 CYB5A TSR1 GAPDH GABRB2 GBX2 DKK1 NUCLEOLIN SOX11 FABP3 PLAAT3 BEND4 MEOX1 PRKAR1B EGR1 APLNR SLC7A8 HOXB6 ZNF614 LRRC55 SERPINE2 GCA CD9 CDA PPP1CB TCF15 TMSB4X EEF1A1 FASTKD4 PMAIP1 CD44 WNT5B SMAD6 PHGDH CD48 CYP26A1 ABCG2 COL2A1 HAS3 THBS2 KDF1 CPA2 PLSCR5 TBX20 SYNM GATA6 FHOD3 ECRG4 CXCR4 ABRACL GABRA5 TRA2A UPK1A G0S2 MSX1 HMGB3 GOLIM4 CDR2L TFAP2B ACOT7 DMKN ADAM12 PGAM1 RPL39L HMX1 GRID2 SLC15A3 TBX22 MT1F ZMAT4 IGFL3 SLC7A5 CDCA7L F2RL1 PSMB8 PHF19 CDX2 NPNT MIXL1 LPL PRDX1 FGF19 DHRS3 FIBCD1 ENO1 ANXA3 DSP IRX3 TOX HES7 SLC39A1 LRRK1 NTMT1 SNRPF FHIP1A VRTN

Column: 12864_2023_9374_MOESM2_ESM.xlsx-Haystack_adv_DEGs_pvalue-symbol
Caption: MarcoPolo, suggesting that there are similarities in the results of singleCellHaystack and scMEB (Fig. **2**)  Additional file 2
Genes (444): EOGT PRDX1 PNP IFI30 RPL39L CXCR4 CFC1 UPP1 TGFA POSTN PCP4 PDYN TUBB2A NUCLEOLIN STRA6 IDH1 CALB1 TSHZ1 CRIPTO CRYM DNMT3B GABRB3 STC1 HLA-C POLR3G HOXB2 GATM FOXD1 SLC29A1 SLIT1 ACOT7 PAICS ASS1 CDX2 FABP3 HPGD NTMT1 TWIST1 THBD MRS2 EXOSC5 MT2A CYP1B1 MARCKS FOXL1 PTPRS EBF3 GCNT4 SP5 PHF19 PPIA SKA3 PODXL KLF7 MT1G ISL1 PMAIP1 IKZF1 FHIP1A NPNT HCK HEYL EIF4A1 TTC9 PRKAR1B GALNT3 SERPINE2 SHISA6 NKAIN4 AP1M2 COL3A1 DKK4 OAZ1 PTCH1 ABRACL SCGB3A2 ACTB NKX3-2 TK1 TUBA1C URB2 MEF2C LYAR SNAI1 PGAM1 GAP43 CORO2A PGA4 TNFRSF12A NR2F1 GREB1L MYRFL RAB38 ENPP2 NR2F2 LGR5 TRA2A EVX1 TGFB2 TSR1 GAL FST PAQR4 AKAP1 FHOD3 NOTUM ZMAT4 CMKLR1 SNRPN APLNR CD48 SPRY4 SERPINB9 HGF TUBA1B KRT71 GABRA5 GLIPR2 CITED1 L1TD1 TMSB4X GSTT2B NMRK2 SLIRP HMX1 GAD1 CDH11 H2AC17 DNAJB11 TRPC4 H2BC5 SLC1A5 FZD1 AHNAK SLC7A3 ZFHX2 SPP1 IGFBP5 HAND1 NECAB1 EBNA1BP2 STC2 GPR176 H1-5 CYP2S1 PLAU AEN AK4 PLAAT3 CER1 FAT2 ZNF503 TPST2 PDK1 KIF1A PAX3 CLDN10 TCEAL2 PRRX1 CKB CCL26 FASTKD4 PSTPIP1 CNMD LDB2 EEF1A1 BCL11A KRT18 FOXD2 B3GNT7 KDF1 HAS3 FABP5 VIM ALDH1A2 SLC7A11 TAGLN2 KDR SFRP2 DLL1 CYCS WNT5B GCA APOBEC3B TOX PPP1R14C DMKN BEND4 GALNT14 DKK1 RPS27A SMAD6 SMPDL3B SYT6 RSPO3 CPNE4 PEDS1 KIT TUBA4A ALPL IFITM1 KRT2 SLC2A1 LPL PPP1CB TBX18 IGFL3 ECRG4 MT1E HSPB8 TUBB3 TCF15 PITX2 TUBB2B MAL2 CPA1 CDH2 VRTN ZNF703 TBXT SLC15A3 SNRPF WNT8A FAM169A TBX22 CNTN1 LARGE2 GABRB2 TFAP2A CLDN7 PHF24 HAS2 ESRP1 EOMES EDNRA SLC7A8 C13orf42 DACT1 DSP CDH1 MAP3K21 AXL DDIT4L PRTG PAK1IP1 ABLIM1 FOXF2 MIXL1 SOX11 EPCAM MSGN1 ZNF614 CAPG COL1A2 SNRPD1 PRSS12 ADCY5 EPHX1 MSX1 EGR2 SDR16C5 PRICKLE2 LRRC55 EDAR PSMB8 THBS2 EGR1 IRX3 CD52 DACH1 SLC25A4 DUSP6 HNRNPH1 GATA5 HOXA1 PHGDH NKD1 GAPDH RARRES2 PARM1 TMEM88 GDF3 SLC2A3 KLKB1 HOXB6 POU5F1 HIVEP3 HES7 CPA2 NODAL LEF1 CLU SOX2 G0S2 MT-CYB ALDH3A2 CLDN6 SP6 GJA1 HOXB1 SPINT2 OLFM3 PDLIM1 IGDCC4 CDCA5 PTBP2 ARG2 SMAD7 FARSA PGA5 GATA3 CALCR NME2 FZD10 PCSK1 FOXF1 OCIAD2 ANOS1 HSPD1 KRTCAP3 CRYBB1 EDIL3 MT-CO1 GABRP ABCG2 EDNRB TSTD1 FOXC1 MT-CO2 RBP1 ANXA2 TAC1 CDA SLC39A1 F11R VAMP8 GOLIM4 FGF19 H1-4 TBX20 IDO1 DLL3 FGFR3 GNA14 TFAP2B SKIL PSAT1 SYN3 PAX2 GRID2 CDCA7L TTC39B MEOX1 NOG ADAMTSL1 ANP32E ADD2 HES6 PCDH10 HMGB3 LRRK1 CD44 ALDOC RAB25 F2RL1 DPT OLFML3 RIPPLY1 PLSCR5 CYP26A1 CDR2L DHRS3 NEFM PA2G4 ID2 SLC7A5 ZFP42 CDX1 MT1X NTS UPK1A MT-CO3 HOXB4 ADM HSP90AB1 FOXH1 CHAC1 SEMA3B SERINC5 SPINT1 HSPA8 TRPV2 ACTC1 THY1 ADAM12 SCG3 TMSB10 TNFAIP6 DDTL PGA3 PAX9 COL2A1 KCNK17 FKBP4 GATA2 FOXA2 PTMA PPP1R17 FIBCD1 MYBL2 ETV4 CD9 MSX2 NLGN4X NANOG GRPR GBX2 CNFN BAALC CAPZA1 SLC8A3 FOXM1 SPATA2 CRABP2 CCND1 SLC39A8 UGP2 CTSC CFAP95 ANXA3 ENO1 GATA6 TAGLN FSTL5 HHLA1 SYNM ABCA1 EYA4 UCHL1 RIN2 MT1F MT1H CYB5A DDX21
